Paper: PMC11101681 (part 24 of 25)
Source: Rummagene, which extracts columns of genes from supplementary tables. Genes are given as human symbols even where the study used another organism, and not in the table's order.

Column: mmc13.xlsx-PROSTAR_SSRP1_HU_filter_Log2FC-Protein_Name
Genes (1575): HP1BP3 PHGDH GOT1 HSPA8 TIMM23 THUMPD1 BZW1 MPC2 INTS13 FTSJ3 HNRNPC CPSF7 SCAF4 RBM25 MTX2 SAFB2 SEC11A DNMT1 CACYBP ATAD1 MAP2K1 MOGS SAE1 RPL31 AP2M1 SNX6 GPI ATP5F1B DIS3 CHTOP NELFB ILKAP SRPRB ME2 RANBP2 PSPC1 SMARCB1 HNRNPA1 CLPB RPN1 RRM2 STAT1 PARN CGN PREP MAD2L1 RPA1 DDOST AGPS RPL36 DDX42 CTTN DRG2 SALL2 RUVBL2 EIF4G1 NUFIP2 ZHX3 ATP5MF LTN1 ALKBH5 SPAG7 ATXN10 HJURP TMEM14C SGO1 ALDH1B1 TMCO1 RPS20 PLAA EPCAM AHSA1 CCDC47 TOR1AIP1 SRRT ARPC1B PARP2 PFAS XRCC5 G3BP1 EEF1A1 SNX1 MCM4 MAP7D3 PHB2 DAP3 SNRPD3 SMU1 QTRT2 BLMH PFKM LTA4H GTF2B IPO9 MPDU1 RPN2 KDM3B SF3B1 GDI2 PNP NOC4L HSPD1 EIF3E CCT5 NUCKS1 IPO8 POLA1 C12orf43 TYMS QRICH1 DDX50 SNRPA1 SAR1A MRPS27 KIF4A ZNF146 DHX16 RNPS1 SIN3A AGTPBP1 RPLP0 SLX4 HM13 ACO2 CUL3 KPNA3 CDK4 CBX3 EIF2B1 SORD FKBP8 COPS7A DDX5 EEF2 DCPH1 VCL TMX1 CDIPT GNL2 KHDRBS1 ZMYM4 BCCIP ADH5 BRIX1 INTS12 PA2G4 E2F8 SNRPE HSP90AA1 CDCA2 SMC2 CNP RPL34 SRRM1 RPL37A IRS4 RTN3 NASP PGM3 DHX15 RAB7A ZBTB21 COL27A1 FUCA1 STAU1 ISYNA1 RPL10A GPN1 RPS3 RBSN PSMB1 PSMD4 COPZ1 YARS2 CISD1 GTSE1 SND1 KPRP ANXA7 NT5DC1 ERCC5 GK NUDT19 FARSA ANXA6 YKT6 SRP14 CHD1L NOL8 ACTR10 BOD1L1 KDELR1 DDX18 ANXA5 NLE1 PRPF8 NUDT21 EIF4A3 CLPP VAPB CCDC137 MDH1 ERO1A MCM5 NUB1 SEH1L RPL13 PFKL SNRPB2 ECI1 MT-CO2 GANAB TSFM LDHA DVL2 INPPL1 SNRPD1 USP22 ATRX SLC38A2 YWHAE RFC1 PDS5A GNAI3 EIF4A1 DHX9 GLUD1 AP3B1 ERCC1 IARS1 TCOF1 ZNF536 PLRG1 ARF3 SRSF3 RAB1B CAND1 NAP1L1 CELF1 SRFBP1 DPM1 CHD1 DYNC1H1 NIPSNAP1 EIF3L RAB1A CDK16 RPL14 FLYWCH2 SON THAP4 RPP30 UTP18 SPEN TMEM165 LARP1 RACK1 ZNF629 XRCC6 WDR62 ITPR3 PPIL1 DNM2 GGH RBM10 UIMC1 TPR MAPK1 KPNA2 ASNS MFAP1 SF1 EIF5A EXD2 RPS18 DIP2B HNRNPA0 RBM15 SLFN11 DDX56 RAB18 GCN1 CRKL RSRC2 UBE2N OSGEP PPAN GTF2F1 TMPO PRPF31 NOP56 NDUFB9 UTP20 ABCF2 SLU7 EIF2S3 CBX2 CFAP20 TUBGCP2 HSPBP1 TP53BP1 SNRNP200 SCAMP3 HNRNPA3 NDUFS7 EIF5B PARP1 PIAS1 NAE1 SERPINH1 ELAVL1 NOL10 DDX10 COPS5 YEATS2 ARFGAP2 TPX2 ERO1B DAD1 RPS24 FEN1 JUN RBM39 NCAPD2 NKAP CACTIN EEF1A2 URB1 PGAM5 ZFP82 HNRNPR ETF1 NAT10 ORC3 TUBB PKM NNT OAT SRPRA CBR1 PPP2CA RBBP7 PSMD7 SSR4 SMC4 MTCH1 DDX19A PSMB2 RPL38 NUP133 FAM50A ATP1B3 NCOR2 GCLC AHCTF1 PUS7 RTRAF MTA2 IPO5 XPO7 WDR82 CAMK2D LPL ERMP1 SEC63 ZNF687 SLC25A4 PRMT5 PFKP CDK2 TOP1 ARPC1A TAF15 ILF3 PSME3 CDK12 CLIC1 BRD4 SRCAP JUP POLE FERMT2 RPL39 PRPF3 CAPZA2 XRN2 RPL6 CPNE1 PSME2 TOP2A RPL23A DDX17 ASS1 PDCD11 WDR18 CCT7 UTP14A XPO5 RPL12 TSN DDX20 FANCI SEC23B ALDH2 NSUN2 UBE2M COPA CNOT1 PSMA7 MIF RPL18 STEEP1 DOLPP1 AP3S1 NSDHL PWP2 FSAF1 TAF9B HPRT1 EXOSC3 SPDL1 RAB5A XPO1 CHCHD2 MAK16 SAMM50 FARSB AHNAK PLS3 RPL35 SLC25A5 ATXN2L CRNKL1 PPM1G PTPN11 AP3D1 GATAD2B UBA1 FBL STT3A AP2A2 EDF1 YWHAQ DEK ZNF512B RFC5 GCFC2 ATP1A1 APOO FBLL1 ZNF451 MDC1 TIGAR CAPNS1 ZNF280D CLIC4 SEC24B KNL1 NIFK NAMPT DDX52 COXFA4 BRD2 NMT1 UBXN4 ASPH FANCD2 CKAP4 RPS14 GNPDA1 DLD PSMA4 SLC25A6 SNW1 HDGFL2 GTF3C5 NDUFS3 MAP1S HSP90AB1 PRR14L SLC25A1 HSPH1 MAPK13 TEX30 CNOT3 ACTN4 ARF5 TSR1 TNXB LCP1 OSBP NFRKB RPS6 RPL32 ACLY APBB1 SCML2 NUP210 PPP2R1A API5 RPL7A SETD2 PITPNA GPKOW FHL1 PLD3 TRIM25 LARP7 RPS7 BROX CDKN2AIP AIMP2 ZNF318 ATAD3A COPG1 IPO11 PTPN1 KMT2C DNTTIP2 NELFE SFXN1 SMCHD1 IK OPA1 AFDN CENPV COPB1 EXOSC10 UROD CBX5 AP1M1 ATP2B1 HNRNPK RO60 CHD8 PRMT1 VAT1 AAAS MORC2 WDHD1 H2AZ2 PRDX3 LANCL1 KRR1 LYAR HSPA9 TP53 COIL CNN3 RPS2 TASOR TOX4 PGM1 ARPC3 CHAMP1 TUFM ELP1 TXNL1 VPS25 PPME1 KYAT1 DPY19L1 CSK FAU MSH6 MTCH2 PRDX6 HNRNPF EFTUD2 NOL9 SDHA HDHD5 CDCA8 DCXR ACOT9 PCMT1 BRCA1 KIF18B ESF1 EMSY YARS1 EIF3M CTR9 PNO1 CBLL1 CTNNA1 RPS23 STMN1 MCM2 RBM17 HACD3 ARCN1 DNAJC19 ZNF384 PCK2 TUBB4A GTF2E2 RAD51AP1 SART3 PES1 EMC1 GART PRMT7 FAF2 ARF4 PCBP1 DENND5B NDUFAF4 TNPO1 IPO7 PITRM1 RESF1 COPG2 ISOC1 POLR3C PRMT3 TNPO3 SNRPB PRPF4 NOP14 REEP5 CHORDC1 UTP3 BCAP31 SPCS2 RRP15 ALDH18A1 SF3B3 OSBPL9 TOMM40 CKAP5 PYGM RARS1 RBM19 RPL35A ARHGAP1 NSMCE1 TUBG1 RBM27 TFRC AIFM1 SRPK1 NUP93 BZW2 ZC3HAV1 PGLS CTPS1 KMT2A ZW10 RANBP1 PRPSAP2 VCP PPP1R10 SNX5 VDAC2 HNRNPL NHP2 RPL9 PSME1 RPF2 ACTR1A SLC4A1AP CHMP4B VPS35 NUP214 UFL1 IWS1 EBP BMS1 SET PGAM1 FIP1L1 PYGL IGF2BP3 AP1G1 RPS11 U2AF2 ZNF280C NIPSNAP2 PTBP2 UAP1 SMS GYS1 RPS4X TAF9 MYBL2 LRRC40 INTS1 MTDH SRP54 EMG1 BRI3BP EHMT1 NCAPH ZNF250 RAB5C CKMT1A CEBPZ PPIL4 TARS1 ING3 TARDBP NOC3L YWHAZ ZNF106 ECPAS HNRNPD VAPA MAZ TIMMDC1 HNRNPH1 SLC25A13 NME3 KIF5B AFF4 AHCY UBFD1 ATP6V0A1 ANXA2 PAICS CHAF1B LEMD3 DRG1 RRP1 ATP6V1A RAB9A CFDP1 RAB14 MSH2 SNF8 RBMX RBM42 PDCD6IP EDC4 PITPNB PCID2 DSG2 EIF3C STXBP1 BYSL SLC3A2 DDX3X DDX23 CYCS TRMT1L H1-2 RBM34 IGF2BP1 SUPT16H DNAJC7 MKI67 CAPN1 PSIP1 NSUN4 GSPT1 FLNC NSRP1 NARS1 PDIA4 PTRH2 BLVRA SLC16A1 LMAN2 ARID4B RPS16 LIG1 RPS25 AHCYL1 MGA RPL29 RPS15A PTPN9 HCFC1 VWA8 RPS17 CA2 ENO1 EIF2AK2 CCT2 DDX21 DOCK7 FKBP5 C1orf35 RPS19 DDX41 BAZ1A RPL4 PTBP1 DDX24 HAT1 NAA25 IARS2 DDX51 ARHGEF2 ACTR3 SMC3 TRAP1 PYGB PALLD FLNA MCM3 DVL3 PLCG1 RNF169 PSMD13 UBAP2L PLEKHA6 POM121C VPS26A SAFB PSMC1 CSTF3 SUGT1 HBS1L MDH2 UTP25 PRPF38A PKN2 MARK2 LAMP1 TRRAP NSD1 PRP4K UBE2S ZNF638 PPIB NOP58 AURKB JAGN1 HSPA4 ARL8A H1-10 NVL ZNF207 PSMD6 CTPS2 FAM162A SRSF11 EPB41L3 LDHB RPS15 ACOT7 MYO6 PDCD10 VPS45 CBX1 SUPT5H PDCD6 USP36 TMED10 PSMG1 HLCS COPB2 RPS29 TRMT10C ALDOC COQ8A ATP5MG ZFYVE16 HSD17B12 CWC27 PPP1CB CDK5 RBM4 PDCD5 RAD51 VDAC1 BTF3L4 CALML5 TMEM63A ARID1A GPALPP1 ORC2 CPVL THOC2 PSMD12 PFN1 TJP1 CHD7 RPAP3 MACF1 EBNA1BP2 GTF2A1 SMARCAD1 HDAC2 CDC73 TEX10 TWF2 SETD1A RAB3GAP2 SF3A1 HDAC1 NSFL1C ESYT1 RECQL UBLCP1 CTH EIF4G2 PRKAR2A CWC22 MSN MAPRE1 YTHDF3 IBTK CD2BP2 GAPVD1 XPNPEP1 PTPA PREX1 NR3C1 SCAF1 EIF2S2 XAB2 ACTR2 RPL28 CHD2 SRSF10 UBA2 BTF3 IDH2 NCBP3 PGK1 PEF1 UBN2 GSTM3 ARID1B BRIP1 CDC37 RDH11 YTHDF2 RNASEH2B ZFR MROH8 ABCE1 TIPRL BOP1 IFIT5 SURF4 GNAS RPL19 SERBP1 FLOT1 DYNC1LI2 PAK4 RHEB NDUFS2 CDK1 LIG3 MACROH2A2 NOP2 ANKRD11 AFG3L2 RSL1D1 SF3B6 UQCRC2 TAMM41 PIN4 TOMM34 PTBP3 ZNF711 USP10 HMGN2 RHOA BTAF1 RBM6 MLEC FDPS MTREX NACA CCT3 APMAP ILF2 MECP2 TFIP11 NUP153 WIZ ACADVL MCCC1 EIF3F SEC61B PGM2 ZGRF1 RPL18A GOSR1 RAB21 CDC5L RBBP6 DVL1 IMMT TOPBP1 MRPL22 UNC45A SDE2 RCC1 RPRD2 TXNRD1 USP24 RPS6KA1 CYB5R3 ATP5PB CAB39 ATR RPL27 SEC22B COLGALT1 METTL13 SDAD1 SEC31A KIF22 POLR3B SEC24C EMC7 CYRIB WARS1 ABCF1 SCFD1 ACSL3 EIF3G HTATSF1 CSE1L LYZ CNOT11 MOB1B RPSA PSMD3 COG1 CLTC CCAR2 NUP85 ZMPSTE24 CDK13 DYNLL1 VIM CCDC22 POGZ FLII RBM28 NUDC HDLBP SNRPA SSB IQCB1 RANBP3 PPP1CC ARL1 GEMIN5 RRP8 PUS1 CNDP2 LEO1 HK1 PPIA SSRP1 SART1 METTL1 COPS2 RTF1 TECR DNAJA3 MIPEP SAP30BP MCM7 ADAR SHMT2 TRIM33 RRS1 VTA1 COASY ACACA KPNA1 RPL26 SUGP2 ADSL XDH HBB YBX1 DSG1 SUB1 BSG FASTKD4 PINX1 ATIC SRRM2 XRN1 KHSRP MAPK3 ATP5F1C CHD4 PSAT1 RPS10 WASHC5 RPL30 SMAD2 PSME3IP1 DDX54 SMC1A DDRGK1 POLD3 ALDH3A2 AKAP1 SLC1A5 GNA13 LRRC41 GIT1 TCP1 KIFBP NONO RPL24 PGD PPP5C TMEM33 NFATC2IP DNM1L AGL TIMM44 ACIN1 CHERP PAF1 CROCC ZNF780A CHID1 DHX30 LUC7L3 RFC3 HNRNPA2B1 LRRC59 OGFOD1 PHAX SEC61A1 ALDH7A1 PPWD1 RAB10 EXOSC7 SMARCA2 MRTO4 C1orf52 KPNB1 SPAG9 PHB1 MPHOSPH10 COX4I1 AP3M1 RAB5B DHX29 RPS6KA6 LBR BAZ1B BBX NUP50 GTF2I TELO2 EEF1G RPL22 VPS51 GSTO1 RANGAP1 CDC42 WDR70 PHF3 RPL8 MYH9 HMGA1 TPI1 PAFAH1B1 ZRANB2 GHITM SNX2 REXO4 GTF2F2 MPG RCL1 HNRNPAB CZIB PRDX1 CCT4 TOMM20 NAXE RPL21 HIGD1A PSMC2 DDX55 WDR43 ESS2 HMGB3 UGDH TTLL12 IQGAP1 GLYR1 SCO1 IPO4 NEDD1 RRM1 CHAF1A ZC3H11A HEATR1 SF3A3 RPL5 LAS1L TAGLN2 EIF3B KNOP1 CCNB1 DNAJB1 PC RP9 PRRC2B PRKCA POLR2B RIF1 CFAP91 EZR PAPOLA TCERG1 C5orf24 METTL16 PAXBP1 MTHFD1L RPS8 GPATCH4 RAC1 EIF2A PNN NSF WDR45 SFPQ TNIK CDC42BPA CTNNBL1 CANX TALDO1 PIK3C3 PUM3 COPS7B TTK OCIAD1 BABAM2 MGST3 HNRNPM HK2 TMEM43 AATF GNL3 NUP155 HLA-A AP2A1 VRK1 USP9X RSF1 TRIP13 AARS1 PSMB5 RUVBL1 RPS3A HUWE1 GLS SUMO1 ZNF281 MYBBP1A NPM1 RPS27 RRP1B WDR3 NUP98 DYNC1LI1 ADNP FAF1 BCS1L CCT8 RAB29 HACL2 PDIA6 RALY POLR3D MCMBP WDR36 CDK11B PRKAG1 UNG NPEPPS ELOB NBN CAD LRIF1 EPRS1 TERF2 MTA1 BUD13 GTPBP4 TRAPPC3 TRIM28 COX6C G6PD NCBP1 RPL3 PDCD4 MCM6 MCTS1 ERLIN2 CUL2 ARPC2 GNL1 ANP32B PPP4R3A RCC2 HNRNPU HNRNPDL NDUFA13 TAF3 XRCC4 ATP6V0D1 SEPTIN7 EPHX1 CYFIP1 NME1-NME2 TMEM97 CSNK2A2 HSPA1A PABPC4 SMARCA5 ZC3H14 DSP TKT CPSF4 NCAPG CMAS DCAF5 RRP9 RPL7L1 ARGLU1 PDS5B UMPS CISD2 FLNB TAOK1 PSMD11 VDAC3 MCCC2 RSBN1 CMBL AGK ALDOA CPSF6 DCAKD KATNAL2 TFAM HIRIP3 ATP2A2 CCNT1 ATAD2 KIF23 MYH10 POLR1A SETX TIMM50 AAR2 CORO1C OLA1 GPATCH1 FUS RFC2 SFXN4 KPNA6 CKB HMGB1 RNH1 PRPS1 ATP5MK CARM1 STIM1 GFPT1 SRSF5 PCNP CPNE3 RAB6A PIAS2 DDB1 NCOR1 YTHDC2 WBP11 KRI1 USP39 RPL15 MYH11 ALDH5A1 PABPC1 HARS1 PSMD2 MLLT6 CCT6A EMC4 SYNGAP1 DIDO1 NDUFA9 TBC1D15 RAD50 LETM1 SRP68 POLD1 CUL1 SLF2 KDELR2 H1-4 TBCB ATP1B1 EIF3D DDX6 APEX1 PRKDC H4C1 KIF3A RPS13 ASCC3 PRCC COPS3 POLDIP3 FXR2 ASXL2 CENPC FDFT1 EPB41L2 LSS WDR75 GTF3C1 NOL11 TBL3 ZBTB11 KIF11 NAA15 SF3B2 TM9SF4 EIF4A2 TOP2B NUP62 SLTM LARS1 HSD17B4 VARS1 IDE CAP1 PCF11 SYNCRIP ATP5F1A ELAC2 KARS1 RPS5 FASN REEP4 TMED9 PPP1CA PCYOX1 NKRF DKC1 YME1L1 FRG1 FAM3C MAP1B PMPCA BPTF RAB8A U2SURP MMS19 STAG2 EEF1E1 ZFP1 LSM4 IQGAP2 RRP12 SBNO1 MAPK9 TLN1 SLC25A11 DDX39A CLUH RPL17 ZNF512 PRPF6 EP400 SNRPD2 RPL11 CUL4B ADSS2 PCCA MTHFD1 ELP3 FASTKD2 EMD WDR46 S100A9 LIN54 TFDP1 CYB5R1 NOM1 KIF20B RPL13A PAIP1 LMAN1 TIMELESS GOT2 STX7 PPP2R5D RER1 BLM TRMT5 NUCLEOLIN ATP5PO USP7 GTPBP1 MACROH2A1 TWF1 PRPF40A EIF3A RPS9 NOC2L RBM14 CLSPN WRNIP1 DARS2 DARS1 RDX TRIR EXOSC9 MAT2A THRAP3 NCKAP1 BCLAF1 NGDN PHIP ERCC4 PGRMC2 DDX27 DYRK1A SMARCA4 RNPEP RPS26 SLC25A3 HNRNPUL1 CYC1 DPP3 PHF2 CLINT1 COX15 NIP7 SPTBN1 GABPA NOL6 MED1 GAPDH WAPL NSD2 NCLN RICTOR L3MBTL3 MATR3 PSMD8 RPL7 JPT1 AP1B1 GLO1 SCAF11 CPT2 GMDS CBS CLASP2 XPOT RBM20 LRPPRC NPM3 USP14 ATAD5 EIF3K MRE11 TTF1 HMGB2 OBI1 BSN

Column: mmc13.xlsx-PROSTAR_SSRP1_HU_Outlier_list-Protein_Name
Genes (13): AKAP1 XDH RTRAF TAOK1 SNX6 CALML5 ZFYVE16 NDUFB9 ALDH1B1 FLNC METTL13 PGLS LPL

Column: mmc14.xlsx-SAINT_NT_Analysis_RPA1_vs_GFP-HEK293FT_Control_selection; mmc14.xlsx-SAINT_NT_Analysis_RPA1_vs_NLS-HEK293FT_Control_selection
Genes (398): MRTO4 ATXN2L RPF2 NOP2 HNRNPR POLDIP3 CUL1 SFPQ BCLAF1 HNRNPA0 CKAP5 CUL3 NUDT19 CACYBP SEC22B TP53 RPS27A RPL22 VPS25 RBM17 GPKOW FARSB TMEM43 EPB41L2 COPZ1 DIDO1 DDX5 RPL13A NXF1 SLC25A1 RPL27 SSR4 SF3A1 ATP5MF METTL1 PUS7 RPS8 NOP58 TXNL1 NOL10 CHERP NOL11 CNN3 PRKCA TIPRL TEX10 NAA15 STAU1 RPL17 SF3B2 EIF5B SMARCA4 HIGD1A CD2AP SRRM2 TOP2B CCAR2 MDC1 RPL3 ALDH3A2 RO60 ORC3 ACADVL OBI1 DDX19A KIF23 UTP18 EPHX1 RFC4 PPIL1 DDX54 BLM COX6C TRIM28 GTF3C5 RAC1 NUFIP2 SF3B1 TSR1 AP3M1 SCAMP3 DDX42 PDCD11 GYS1 PSMG1 POLR2B WDR70 AHNAK GFPT1 PPP1CB BZW2 CD2BP2 IRAK1 COX4I1 SART1 COLGALT1 ARPC4 RPL7A DPM1 LIG3 DNAJB1 EIF2S2 CYFIP1 FXR2 U2SURP NUP214 IK RPS18 MAP1B CDK2 RPL36 CAMK2D TYMS KHDRBS1 PSMD3 KNL1 ACTR2 TIMM23 RPL32 NOP14 VPS51 NUCLEOLIN OSBP WAPL RPL26 SYNCRIP EXOSC9 RPL5 VPS26A EMC3 RANBP2 ILKAP DRG2 DHX15 PFKP RPS6 FXR1 MSH6 PSMD8 ADAR RALY MDN1 LARP1 SUGP2 RNASEH2B WDR12 UTP6 TCERG1 LANCL1 NSF CTTN XRN2 DVL2 RPL8 NACA RBMX PRRC2C MTA1 PPP4R3A HAT1 BRIX1 NOC4L MPDU1 CRNKL1 GEMIN5 EIF3D MCM3 RPL21 FTSJ3 RBM25 ADNP DVL3 DDX56 RFC3 RIF1 LRRC59 FEN1 MAP4 LBR NUDC YEATS2 TOP1 RPS24 TBCB BRIP1 RAB3GAP2 NAA50 SRPRA NOC2L NUP50 RPS25 DDX18 ATAD1 RPL35A COPA RPL6 AGPS NCKAP1 PRPSAP2 NAT10 DDX27 EML4 ATP5MK GNL2 SRPK1 RPS23 EXOSC10 TMEM205 SRP54 UFL1 RAB10 RPL24 RPL23A PDS5B RPS4X RBBP7 CSTF3 RAB8A EMG1 SART3 AP1G1 UBAP2L NONO SMARCAL1 ADSS2 NCAPD2 YTHDF2 WDR46 TOP2A SEH1L NOP56 PPP2R5D MOB1B ABCE1 ETAA1 ARCN1 TBC1D15 RPL29 ZC3H11A AQR SERBP1 DKC1 AAR2 RECQL PSPC1 STK26 RSL1D1 ESYT1 NSUN2 RPL28 GTF3C1 RPS26 IGF2BP1 NUP153 RPA2 CARM1 RPL13 DIS3 CSNK2A2 NMT1 SMARCA5 KHSRP CHMP4B AHCTF1 PAK4 RPL18 WRN DHX16 CHAMP1 HSD17B12 RPRD2 MTREX SLC16A1 PPAN TECR MTCH1 SNRPE THOC2 GATAD2B RPL19 SNRPD3 ZC3HAV1 MKI67 CCNT1 PALLD SRP68 POLD3 SMC4 FANCI AP3D1 ABCF2 PRIM2 RPL18A EIF2A RRP12 RBM10 WASHC5 PRKAR2A USP39 VAPA FUBP1 ATAD3A WDR36 NIFK UTP15 HCFC1 MCM4 PRPF6 RPS11 CSTF2T DHX29 HBS1L CORO1C POLA1 TMT1A RPL38 CHD4 ZC3H14 STMN1 TMED10 SMCHD1 NSFL1C PCNP ELAC2 NPM1 BPTF STAG2 RRP1 DDX21 PRKACA PFKL DDX20 TJP1 RBM27 DVL1 NOC3L RPS13 VAPB NOL9 G3BP1 THRAP3 CEBPZ SAFB ARPC3 PES1 HNRNPF MRE11 GSK3A GTPBP4 BCAP31 UTP4 XRCC6 MYBBP1A RPL7L1 ACIN1 MACROH2A1 MAT2A EZR APEX1 RRP1B AP1M1 TFIP11 AIFM1 RBBP6 CYB5R3 WRNIP1 RPL27A BZW1 NAA25 CCNB1 VIM CHORDC1 WDHD1 RPA1 BYSL ACSL3 RPS14 RPS27 PPM1G MCM5 HDLBP WDR3 TAF9 IRS4 HADHA TPX2 TBL3 PWP2 VRK1 TCOF1 PLRG1 NKRF STIP1 DRG1 OCRL PPP1R10 NASP NBN

Column: mmc14.xlsx-PROSTAR_RPA1_HU_Outlier_list-Protein_Name
Genes (90): GIT1 EPHA2 TNPO2 PLEKHA6 PAFAH1B2 KRAS TES RBSN NUTF2 CRLF3 APRT ALDH1A2 RDH10 RPIA NDRG3 SAE1 XPO4 ALDH4A1 ERBIN GRM7 TRMT61A MYO5A DCDC1 BUB1B ASB6 YES1 STOML2 AKAP1 MTA3 MFF VPS41 PBK DHDDS GGA1 TDRD9 RABGGTB ZC3H7A CDS2 CEP192 BNIP1 DDT TNFRSF10B PMPCB ESD CORO1B PSMA2 RAD54L2 SEC23IP PEF1 PPA1 COTL1 PDCD2L DLGAP5 SRP19 ATP5ME PRDX4 EIF3I OTULIN ATPAF1 MAN2B1 PDLIM5 NAPA EEF1D HYOU1 ATP6V1B2 PRIMPOL CTU1 ANP32A ADGRL3 VPS33A RHOC ANKS1A DHODH UROD RPS12 EDRF1 RLIG1 RFX1 IST1 CTSD NMT2 SPR PSMC4 UGDH COX6B1 MRPS33 ILK SYAP1 COPE PSMA3

Column: mmc15.xlsx-SAINT_NT_Analysis_RPA2_vs_GFP-HEK293FT_Control_selection; mmc15.xlsx-SAINT_NT_Analysis_RPA2_vs_NLS-HEK293FT_Control_selection
Genes (656): LIG3 CMTR1 CHID1 SYMPK TEX10 GNA13 RPS11 PCNP XRN2 PRP4K PTRH2 NUDC CYB5R3 CDK5 PRPSAP1 UTP18 PABPC1 LARP1 RPS13 BYSL ARFGAP2 ARPC4 EMC1 DPM1 NOL9 PRMT5 ATAD3B PDCD11 MAP4 HNRNPF DDX54 RPL7L1 AP3D1 TRIM28 MTA1 GATAD2B PRKAR2A RAB10 ABCF1 RBBP7 EXOC4 CDK2 BLM RPL29 COX6C PRIM2 WDR18 RPS18 POGZ NASP RECQL CHMP4B ACO2 SRP68 CKAP4 HDLBP MSH6 DNAAF5 DDX5 OBI1 DIMT1 PRKCA NCOR2 ZC3H14 RPL26 SLK CLUH PRKAA1 KIF1A PICALM TBC1D15 RPL13 SMARCA5 CD2BP2 DDX56 SEC22B TSR1 AGPS ZMYM4 WRN MRE11 RRAGA TRPS1 DNAJB1 CCDC47 ESYT1 TMEM33 FEN1 LIMA1 STT3A UNG ATAD3A ZFR WDR33 SNX27 ACIN1 PLRG1 DRG1 SUPV3L1 BMS1 PDS5B RIF1 CNOT1 SNX5 SEH1L ATAD1 NCLN EDC4 GTF3C5 SRPRB VAPB CUL3 VPS51 ATP5MK CHD4 NUDT19 ETAA1 PFKM CRNKL1 MCM5 TPX2 TARDBP BICD2 PRPS2 HNRNPA3 FLII XAB2 ATP5MF-PTCD1 CGN PAPOLA ADD3 CSTF2T RSL1D1 MYCBP2 SPDL1 NMT1 CISD2 UFL1 LIMD1 TFIP11 SUPT16H PTGES3L-AARSD1 EMC3 NOP2 EIF4E2 RNASEH2B MED17 PWP2 ACSL3 RBM27 GPKOW SMC2 GTPBP4 MSN AGTPBP1 ATG2B DVL3 CCT5 MPC2 TBC1D4 NOC2L LIN54 RPN1 STAU1 KDM3B TCERG1 STAU2 NBN NDC1 NAA25 HBS1L DDX27 HAUS6 SMARCA4 EIF5B TOP2B FDFT1 MTREX WDR36 PRPF6 TLN1 UBAP2 SRPRA EBP SKA3 NDUFA9 MTCH2 CD2AP KIF23 RRP1B MDN1 TOP1 EZR TRIM33 CCNB1 NOP56 APEX1 ELAC2 GTPBP1 RTN4 NCOR1 TRIM25 HK1 BLMH RPL27A CSTF3 NIPSNAP1 CYC1 TJP1 PPP2R5D TAF9 POLDIP3 AIFM1 PSMD3 KHSRP NSF NOP14 MACF1 MACROH2A1 NUFIP2 TNRC6B FUBP1 TXNL1 THOC2 PRPSAP2 TIMM23 NKRF SMG9 DDX42 RPL36 RPL18A SERBP1 EIF2A RFC3 COASY CNOT12 SF3B2 RBM14 SSRP1 RPL19 DHX15 PLCG1 HACD3 ERLIN2 COX4I1 SUGP2 WDR43 EIF3D SEC24A BCAP31 CPNE1 AFG3L2 DCUN1D5 NSUN2 ZNF638 NELFA ADNP MYO6 CCNT1 POLR2A VAPA VAT1 ADAR FLNB MTA2 RPS14 DVL2 POLA1 IRS4 SUGT1 MTOR CHAMP1 RBM17 DRG2 IK CDC37 TTF2 NPM1 COPA NOC3L MYO1B TBL3 MYBBP1A NAA15 EML4 STAG2 VIM PRRC2B CSNK2A2 RAD50 FTSJ3 RPL10 SND1 AQR HNRNPM RPS6 KHDRBS1 FARSB RPL24 ATP2B1 EMSY RDH11 SGPL1 SAFB UBAP2L VRK1 BRIX1 H1-10 KIF11 ADD1 XRCC6 DDX21 CPSF1 DNMT1 YEATS2 NUCLEOLIN BCLAF1 IGF2BP2 TJP2 SF3B1 XRN1 POLR1A MAP7D3 RALY YTHDC2 HNRNPL BAZ1B DDX18 MOB1B UQCRC2 EMD TTK RO60 ATP2A2 RPS27 NUP153 CYCS WDR3 PRRC2C MTDH ALDH5A1 DKC1 RPS8 RAB3GAP2 PDS5A SKIC3 MYO1C GK COA3 CAP1 WDR70 SCFD1 WDHD1 MYO1D HNRNPD CISD1 ABCE1 PYGL FAM162A MATR3 SFXN1 SMC3 ELP3 ACLY SEC16A COPG1 MAP1B TSFM DVL1 CYFIP1 DHX29 SLC25A1 PAK4 CAMK2D PPIL1 PCID2 ABCD3 TMPO RPL21 GSTK1 PATL1 UTP20 PCMT1 RBSN MYH9 SLC25A11 TCOF1 PRPF8 VPS26A HSD17B12 PFKL RPS24 PCM1 RPL32 SLC16A1 SFPQ GART NIPSNAP2 IGF2BP1 NAA50 WAC VPS45 TBL2 TMED10 PKN2 FARSA RANBP2 CKAP5 CORO1C MAZ RPL9 CPSF7 ARPC3 CACYBP SMC4 NUP205 ATP6V1H PHF3 HNRNPR SEC61B MYH10 SF1 SMCHD1 AHCTF1 FAM3C TP53 PSMD8 RBM10 BRIP1 UTP15 UQCRQ HSD17B4 ASS1 PES1 PRKACA RPL23A TOP2A UTP6 CTNNA1 PALLD CUL1 DIDO1 CAMSAP1 CLINT1 MACROH2A2 PPME1 VCPIP1 RPL4 RPL13A ZC3H11A SMS ORC2 AAR2 SART3 RPA1 RPL8 EPHX1 NT5DC1 KIAA1671 TASOR PTPMT1 RPL6 SLC25A13 AFDN CNN3 DHX30 MKI67 RPS20 RAC1 BPTF FXR2 ACTR2 PSPC1 G3BP1 RPA2 GET4 WASHC5 NAP1L1 IRAK1 SCAMP3 SMARCAL1 GNAS AHNAK SRP54 CEP192 FANCI CYP51A1 CHTOP DCAKD NOP58 SACM1L POLR2B STMN1 ZMPSTE24 USP34 NONO HP1BP3 AP3M1 TARS2 CUL4B AP2A2 CTTN COPS3 LAS1L PFKP RPL17 GSK3A MED27 NCKAP1 RAB1A PGM2 MDC1 CCAR2 PPP1CB SNW1 TRIP12 ALDH3A2 AGL DDX17 ZC3HAV1 USP39 CHORDC1 RPS26 LETM1 NSFL1C PTPN11 LRRC59 SEC61A1 RPL28 PUS7 RPL27 POLD1 MED1 EMG1 OSBP HEATR1 SPEN AAAS COPZ1 GIT1 ACOT9 WDR75 NIFK ECPAS ZNF384 OCRL DDX47 EXOSC10 PTBP2 ABCF2 PRKDC KIF5B SART1 TBC1D5 HCFC1 AP3B1 CNDP2 TMEM43 CUL2 TUBGCP3 SON CSNK1A1 GTF3C1 DDRGK1 NUP210 FAF2 THRAP3 TRMT1L DHX16 KNL1 EIF4G2 RPS4X CKMT1A LBR NUP214 AP2M1 MED18 GIGYF2 STIM1 GNL2 RPRD2 STRBP COLGALT1 CAPN1 PSMG1 HNRNPA0 API5 DNAJC11 SNRPD3 AKAP1 PELP1 NCAPD2 TECR RPS23 SALL2 RPL7A PDLIM1 CNP ILKAP DDX20 ZMYM2 PRRC2A RPF2 TWF1 NOC4L SNX9 UTP4 SF3A1 MRTO4 SYNCRIP SCO1 U2SURP TUBGCP2 NEK9 ADSL HAT1 SEC63 RBM12 ELMOD2 WAPL BCS1L EPB41L2 RBBP6 NIP7 OCIAD1 RRP12 NAT10 NUP50 MAGED2 RHEB RPL5 LARS2 TCF20 RPL3 VTA1 AP1G1 AURKB ATP5PB NOL6 STIP1 ASCC3 RPL35 SEC31A ACADVL LARS1 NACA YTHDF2 PGAM5 MOGS STAT3 RFC5 SRRM2 BZW1 GEMIN5 PARP1 DIS3

Column: mmc15.xlsx-PROSTAR_RPA2_HU_Outlier_list-Protein_Name
Genes (45): MARK2 MED12 EEF1D DYNC1I2 PSMD14 KIF14 DBN1 P4HB MED17 KLC2 TRIM27 GIGYF2 TNRC6A UROD PLEKHA6 REEP4 PSMA3 MSTO1 CEP131 PSMC4 LUZP1 NOL4 FLNC EIF4B MINK1 GPRIN3 C10orf88 CEP192 SEPTIN11 DNMBP SANBR PBK EDC3 MAOA CDC42BPB LGALS3BP DDT KIF21B AAGAB THOP1 CTSD MAPK12 TTC5 WASL GBA1

Column: mmc16.xlsx-SAINT_NT_Analysis_RPA3_vs_GFP-HEK293FT_Control_selection; mmc16.xlsx-SAINT_NT_Analysis_RPA3_vs_NLS-HEK293FT_Control_selection
Genes (431): TMED10 RPS26 UBAP2L PRKAA1 NCOR1 COX4I1 G3BP1 USP39 UTP14A RBBP6 PALLD EPB41L2 VPS26A NACA TCP1 FLII CBS WDHD1 MTA2 XRN2 VCPIP1 NUDC CCT8 RFC4 AAR2 IGF2BP1 CCT6A CAPN1 MACROH2A2 PPM1G PDCD11 CGN SON RPL6 GTF3C5 UNG CEP170 EMSY TJP1 AFG3L2 RPA2 RPL8 TRIM28 NOP56 ADNP DRG2 EBP RPS6 AHNAK SF1 EMG1 RPL35 STAU1 DNMT1 CHERP GPKOW CD2AP NCKAP1 RPL21 SFPQ CAMK2D TFIP11 ADAR GATAD2B EDC4 ST13 CHD8 TP53 CLINT1 PDCL3 HACD3 SF3A1 CAMSAP1 ZC3H14 RO60 CA2 GNA13 NASP BTF3 SLK SULT1A1 ABCE1 CSTF2T NOC4L RPL7L1 BYSL SMCHD1 RPS25 NR3C1 RSL1D1 DIS3 SALL2 MAZ POLA1 SAFB CRNKL1 WDR70 HSD17B12 POLD1 OBI1 RPL7A TRIM33 RPS11 RBM27 GPATCH4 VIM USP14 TOX4 DKC1 RANBP1 SRP54 EPHX1 EIF2A FARSB SSR4 KIF11 UBFD1 RPL28 NUCLEOLIN DDRGK1 BCLAF1 CCDC47 GTF3C1 NPM1 SRP68 CD2BP2 CCNT1 RAB3GAP2 LARP1 DDX5 NBN WDR18 MOB1B PDCD5 MDC1 EXOSC10 NOP58 RBSN NSFL1C RPA1 ACADVL TCOF1 TAF9 SERBP1 STIP1 PRRC2C AP3D1 RPL27 DDX42 PRPF6 PRKAR2A TOP2A RPA3 NUFIP2 NUP214 LRIF1 PES1 WRNIP1 TPX2 PUS7 CMPK1 RBM25 SMARCA5 POLA2 VAPB GNL3 RBBP4 RPL35A LIN54 WDR46 ZMPSTE24 ILKAP CNN3 WDR36 RPS20 KNOP1 NAT10 KIF23 RBM17 POLR2B HNRNPF GTPBP4 AFDN FUS MAP4 BRIX1 PRCC NAP1L1 SNW1 LANCL1 MCM5 SAP30BP FUBP1 NKRF LIG3 HNRNPD CHAMP1 PPP1CB PFDN6 RBM10 WDR3 CTTN CPSF1 RPL24 PPIL1 SUGP2 SART3 POLDIP3 VPS51 TIMM23 ETAA1 WASHC5 CHMP4B KIF5B NUP50 CCT2 ELAC2 LRRC59 RPS8 RPL36 BLM INTS12 VAPA RPS23 ZC3H11A DNAJB1 RPL13 SNX5 SEC61A1 RPRD2 YTHDF2 BROX SKIC3 ORC2 IRAK1 SCAMP3 DDX18 CSNK1A1 ARPC4 PRRC2B VPS25 ELOB ZFR RPS14 MATR3 CPSF7 WAPL HNRNPR STRBP SCYL2 CHORDC1 TRIM25 TXNL1 ZMYM2 NSUN2 PABPC1 SFXN1 PSMD3 TARDBP AP2M1 PAK2 SRRM2 RPL32 SMARCAL1 RPL29 EIF4G1 SPEN UTP18 MTREX SF3B2 THRAP3 PRMT5 TBCB EML4 NOP14 FXR1 CACYBP PARP1 DVL1 CEBPZ AGPS RPL5 MGA NUP153 PSMG1 RPL23A COPZ1 PDS5A ZNF384 ZC3HAV1 KHSRP CCT5 STK26 RPS24 ADSS2 NOC2L RUVBL2 SEC22B ZMYM4 PFDN2 GSTK1 EIF5B HAT1 RUVBL1 ECI1 NOP2 PSMD4 RPS13 PDLIM1 PSPC1 RRP12 CDC73 GNL2 HCFC1 UFL1 ACIN1 RANBP2 ACSL3 SNX9 HDLBP RPL26 PRRC2A ATAD3A RPL19 RIF1 PICALM STAU2 KDM3B TCERG1 PRP4K TBC1D15 UBAP2 RPL13A RPS18 STX7 SYNCRIP MKI67 RBMX ARPC3 NSF PSMC1 KNL1 DPP3 DDX27 AQR MAP1B CORO1C RPL17 U2SURP RRP1B FTSJ3 CCAR2 LBR PCNP BPTF ZNF638 PIGS NIFK CSTF3 RBM12 CHD4 TIPRL NOC3L IRS4 IK SLC16A1 SACM1L MCM4 CCNB1 LMAN1 DVL2 COPA TOP1 COLGALT1 HNRNPA0 DIMT1 MAPRE1 HBS1L SLC25A1 RPS27 DDX21 DDX20 BRIP1 LAS1L CKAP5 RPL18A RBBP7 NOL6 SRPRA FXR2 PPP2R5D CYFIP1 WRN DPM1 PSMC5 AHCTF1 PFKL ABCF2 ABCF1 NOL11 MYBBP1A TBL3 MYO1C POLD3 RPL3 ATXN2L BTF3L4 STMN1 MRE11 ESYT1 NONO UTP6 SART1 MTDH MTA1 YEATS2 RPAP3 THOC2 DRG1 FANCI EIF4A2 DDX56 SF3B1 MOGS VCP ETFB UBE2M H1-10 KHDRBS1 DVL3 DHX29

Column: mmc16.xlsx-PROSTAR_RPA3_HU_Outlier_list-Protein_Name
Genes (71): DDT FKBP1A LGALS3BP OTOF KIF1B ATRIP DYNC1I2 BUB1B NDRG1 GALNT7 GLA TCF25 UCK2 EIF3I ZSWIM8 PCCB BAG5 UROD PAFAH1B2 FAHD1 BLVRB PRIMPOL PPP6R1 SCPEP1 VBP1 SCAND3 SEPTIN8 SUN2 MYO9B LSM2 CTSD UQCRC1 TTI1 AK2 HSPA14 PSMA2 CADM1 MAP2K2 AARS2 NDRG3 HSD17B10 ARFIP1 SERPINC1 PIN4 ZPR1 DNAH1 SNX6 GBA1 FLNC THOC6 PPA1 RELCH RPS12 PDIA3 RABGGTB EARS2 CEP192 STOML2 MSTO1 ZWINT CLP1 SCARB2 DCAF7 IGSF1 THADA UGDH AAK1 DENR ERBIN TADA3 ACP1

Column: mmc17.xlsx-SAINT_NT_RPA4_vs_HEK293-Prey; mmc17.xlsx-SAINT_RPA4_NT_Results_interact-Prey
Genes (735): PSMD3 STAU1 NACA MDH1 DCXR NUDT21 DCP1A FASN HNRNPL RPS8 TOP2A AFDN BCR RPL12 PSMC2 RBBP7 SLC25A3 IPO7 IRS4 RBM10 CAP1 HNRNPU PCBP1 YWHAE VCP GTF2I RPS3 PALLD ECH1 RPS13 CKAP5 SAR1A CWF19L2 GNA13 CNOT2 GAPDH TOX4 TXNL1 NOL8 TLN1 RPL32 GPATCH1 CYB5R3 RIPOR2 CHEK2 ERCC5 MTHFD1 HNRNPF ANKHD1 HACD3 BIRC6 HNRNPD CISD2 YWHAZ RPS29 RPS4X RAN STRN3 GEMIN5 VDAC1 NOP56 PSMA3 PAICS ATXN2L RPL6 GPI KIAA1671 SH3GL1 RPLP0 PRPF8 VARS1 CD2BP2 BLM TMX1 SERBP1 TNXB TAF9 SAFB2 LDHA TPD52L2 DPYSL2 WRNIP1 CCT6A BSG TRIM28 TBCB MSH3 XRCC5 STMN1 ZNF536 ACOT7 PNP ALDH7A1 HNRNPA1 NUP214 ILF2 RPS16 MDH2 POLD3 PRPS1 PRCC RPL21 TJP2 ANXA5 HNRNPC DPP3 DARS1 KAT6A EPHA2 CLMN AHNAK ATG2B SSR4 U2AF2 SFPQ SCRIB ZNF605 DCP1B TAF9B EXOC8 RPS24 RPL22 SQSTM1 PARD3 NME1-NME2 NUP50 PRDX6 PSMA6 PIAS2 SNX9 ZNF207 RAB3GAP2 DYNC1H1 IGF2BP2 PDCD5 CDK1 SLC25A6 KPRP EPRS1 SYNGAP1 EPB41L2 MAP7D3 VAT1 SKA3 TARS2 XRN2 ATP5MG CNOT1 CAPZA2 BLVRA ZNF592 RPSA NCOR1 RPL26 GART ZNF644 SNRNP200 SF3B3 SLX4 AHCY EEF1B2 DPYSL5 FDPS DHX15 RPN1 FBLL1 LCP1 ARFGAP2 LAS1L RPL19 EIF3K EIF3F EIF4ENIF1 LDHB MRE11 SEC24C PCNP SNRPC RPS27 SF1 TCERG1 NEDD1 DSP LBR HBS1L DDX39B RBM39 RPL7 DAD1 XRCC6 DBNL ATP1B3 SFN ZNF587B EPS15 SYAP1 NASP DRG1 CORO1C EMD NAA15 OBI1 JUP IGF2BP1 RPL9 RPL17 LIMA1 TALDO1 ELAVL1 SNRPB LARP1 TSHZ3 PRMT7 PSMD4 RPL18A EIF3G NUDC MCCC1 DDHD1 TNRC6A ATRX APC CLINT1 RPS5 LARP7 SLC25A1 SLC25A21 PTBP1 ISOC1 SUPT16H RPS19 KIAA0319L KHSRP MIF PC THRAP3 EIF3D PRC1 RPL30 RBBP4 RPL10A YWHAB SRP54 SNRPD3 TPI1 NSFL1C RPL13A SPTBN1 SUGT1 AP3S1 ARF4 SEC61B SF3B6 HLCS RBM4 RPL8 ACTN4 DNAJB1 POLI XPO1 SMCHD1 PREX1 ATP5F1A RPL34 VPS51 SETD1A SSB MCM3 RPS2 DDX17 EIF4G1 EIF3L NONO PRMT1 MND1 FBL RPL31 FUBP3 RBM17 FXR2 HSPD1 ABI1 UTRN EIF3C ATP2A2 TMOD3 EIF4G2 ZC3H18 CDK13 RPL35A PPP4R3A FSIP2 TP53BP2 SCAF11 LYZ PSPC1 EMC1 HNRNPM AGAP3 RUVBL2 RPL27A PSMD6 TNPO1 SUPT5H ACTR2 MMUT TCP1 SUPT20H RPL27 PFAS PHB1 BCCIP SENP5 GNAS ALDOA MAPRE1 SLC25A5 TOMM20 RPS20 NDUFB6 MAP1B TARS1 ENO1 CCT7 PFN1 MAGT1 CROCC EEF1A1 SLC25A11 SURF4 DDOST MYH14 POLR2H ERMP1 RANBP2 PGD PSMA7 UBN2 BLTP3A RPS25 CHORDC1 RICTOR L3MBTL3 ESYT1 LIMD1 PSMA4 USP11 GLO1 CCT3 AP3D1 PSME3 CLTC NFRKB CHAMP1 RPL3 PSMB3 PA2G4 RBM25 GOT1 RAPGEF6 ATP5MF-PTCD1 BICD2 SF3A3 PDCD6 TAGLN2 GPRIN3 RPL18 C2CD2L NARS1 DDX6 RAF1 COPZ1 AKR1A1 ARF3 HNRNPH1 ERBIN SALL2 RSL1D1 MSH6 YTHDF2 TARDBP BCLAF1 WAPL RPL28 NUP205 SF3B1 HNRNPK ACLY KHDRBS1 PDLIM1 ERCC6L AMBP RANBP1 LRPPRC EIF4A3 HNRNPA0 ARPC3 UBA1 ZNF507 RAB1B DVL1 RPL15 VAPB SEC16A ZNF598 ADAR DDX5 SFXN1 ZMPSTE24 SNRPA HAT1 PKM TP53 DNM2 AARS1 OLA1 SND1 PCCA SF3A1 SNX2 USP54 TOP1 PHB2 PARP1 CMBL SHMT2 RPA4 CHERP DVL3 CPNE3 YARS1 RPL36 DHX29 SNW1 CDR2 STIP1 MCM7 TIMM50 HDLBP MAPRE2 EEF2 PPP1CA ANXA2 RPL11 DCD HSP90B1 TRIP11 CCAR2 PITPNB TUFM YEATS2 RBM27 CSE1L CTTN MSN H1-4 NSUN4 AIMP2 ATP5F1E NUP153 AACS COX6C ILF3 RPL14 ADNP RPS23 HSPA4 GOLT1B STUB1 ATP5PB EBP NOP2 CGN PAK2 CCT5 HSPA1A BAZ1A HSP90AB1 TRAP1 CUL1 CCDC22 TCOF1 RIF1 STRN PRRC2A NMT1 ECI1 PPIL1 PPP1CC PFKP ABCF1 MARK2 KMT2D RAB5C CNN3 HDAC2 TRRAP BCAP31 BRCA1 SAFB SMC2 MAT2A ARFGAP1 MYH9 APBB1 IARS1 PRMT5 UBFD1 NEK9 SYNCRIP PRDX3 SART1 RBSN KNL1 U2SURP HNRNPA3 NUCLEOLIN CKB CBX1 FXR1 DYNLL1 PSMB2 RPL13 AASDHPPT PGK1 SF3B2 RPS10 EEF1E1 RBMX RUVBL1 GATAD2B GNA11 MYH10 TAB2 SMAP1 GANAB RPL23A TTC1 RAB6A SNRPE IPO9 WDR70 RPS15 PRRC2C EIF3H IFT74 KIF11 NPM1 H4C1 GPATCH4 PSMB5 PPIA CAND1 TUBB GSK3A AHCTF1 RPL5 RPRD2 JPT1 HNRNPR H1-2 ATP5MK CDC42 SPART GOT2 MB21D2 CCT2 LUC7L3 NCAPH MDN1 GDI2 VIM RPL4 PABPC1 RPL37A PRKDC CLIC1 FEN1 CENPC IGF2BP3 FLNA EIF3A SUMO1 RPL29 PRKAR2A SLTM NAE1 IPO5 NOP58 IFIT5 ASNS RAB7A ABCE1 AGTPBP1 UBAP2 BLMH DDX21 HSPA4L APEX1 VDAC2 NHSL2 VAPA AAR2 HNRNPA2B1 PPP2CA TENT4B SPTAN1 RAC1 SEC22B EBNA1BP2 BLTP1 HSPA8 CYFIP1 GNPDA1 EMSY H2AZ2 RANGAP1 GPKOW COX4I1 STRN4 AKAP1 CEP97 HAUS6 CCT4 SERPINA3 PPIB ATP2B1 ACACA CACYBP SMU1 MACROH2A1 MKI67 PTPN23 UBE2N PSMD8 ADSS2 EDC4 NUFIP2 GPN1 PGAM1 VDAC3 PIGS PSAT1 RPL35 CCT8 ZC3HAV1 CSDE1 MAP2K2 HCFC1 POLR2B FHL1 SDE2 RBM14 MYBBP1A SLC16A1 UBE2M HPRT1 RPS15A DVL2 TBC1D15 ATP1A1 SERPINA1 EIF2S3 IFT46 ALDOC EIF5A TKT EIF4A1 MCM10 PPP6R1 MED1 SPDL1 KNOP1 CTPS1 CD2AP SEC63 REEP5 ESF1 PPARD ILKAP WDR62 TPX2 LIN54 RPS9 YWHAQ WBP11 IPO8 BTF3 KARS1 PRDX2 RPA1 TMPO TJP1 SUGP2 PFDN2 GTF3C5 PSMB1 LRRC59 NAT10 HSP90AA1 EEF1G RPS11 STAU2 CEP170 G3BP1 DHX9 ARNT MTOR ATIC PHGDH RPL24 CHMP4B MATR3 RARS1 TXNRD1 IK RPS18 NAP1L1 DDX42 MCM4 PRDX1 SRBD1 TMEM63A ZC3H14 ZC3H4 CBR1 RPS6 RAB14 RACK1 RCC2 FANCI WARS1 RHOA GCN1 SNRPD1
